Source: Rummagene, which extracts columns of genes from supplementary tables. Genes are given as human symbols even where the study used another organism, and not in the table's order.

Genes (54): ABLIM3, AFDN, BTBD2, CALU, CAPRIN1, CEP170, CFAP410, COL15A1, COL18A1, CREBBP, DLG5, DNAJA3, DNAJC10, FRMD4A, G3BP2, IFI16, IQSEC1, KANK2, KIF7, LMO7, LOX, LUZP1, MACF1, MAP4K4, MAPKBP1, MTCL1, NAV1, NAV3, NEK1, PARD3, PDLIM7, PHLDB2, PKP4, PLEC, PLEKHA5, PPFIA1, PRRC2B, PRRC2C, PTPN13, PTPN14, RAB11FIP5, RAPGEF6, RBM14, SLAIN2, SLU7, SMARCC2, SRPK2, TNS3, TRIM3, TRMT10C, TRPS1, ZC3HAV1, ZNF316, ZNF629
Column: elife-44597-fig2-data2.xlsx-Hs27_full_interactor_list-Gene_names

Genes (113): ABLIM3, AFDN, ARHGEF2, ATAD3A, ATP5PO, BTBD2, C8B, CALU, CAPRIN1, CD59, CDK17, CEP170, CFAP410, CHCHD1, CHTF8, COL15A1, COL17A1, COL18A1, CPSF1, CPSF2, CREBBP, CSNK1A1, CTU1, DDX54, DLG5, DNAJA3, DNAJC10, DSP, EMD, FIP1L1, FMR1, FRMD4A, G3BP2, HSPB1, IFI16, INTS6, IQSEC1, ITGB4, KANK2, KIF14, KIF7, LAMA3, LAMB3, LAMC2, LGALS3BP, LMO7, LOX, LUZP1, MACF1, MAP3K20, MAP4K4, MAP7D3, MAPKBP1, MRPL14, MTCL1, MTCL2, MYCBP2, NAV1, NAV3, NEK1, NFX1, NTPCR, NUFIP2, NUMA1, NUP153, PARD3, PDLIM7, PHLDB2, PKP2, PKP3, PKP4, PLEC, PLEKHA5, PLEKHA6, POLDIP3, POM121C, PPFIA1, PPP1R13L, PRKDC, PRRC2B, PRRC2C, PTPN13, PTPN14, RAB11FIP5, RAPGEF6, RBM14, RCN2, RSBN1L, S100A14, SACK1B, SACK1H, SEC16A, SLAIN2, SLU7, SMARCC2, SRPK2, TASOR, TFG, TGFBI, TNS3, TRIM29, TRIM3, TRIP6, TRMT10C, TRPS1, TRRAP, UBAP2L, VWA8, WDR33, ZC3HAV1, ZNF316, ZNF462, ZNF629
Column: elife-44597-fig2-data2.xlsx-All_interactors-Gene_names

Genes (42): A2M, ADAM9, AKR1B10, ANXA6, ASNS, BAIAP2L1, BIN1, C1orf116, C3, CA2, CLIC2, CLYBL, CPVL, DHCR24, FHOD3, GALK1, HP, HPCAL1, HSPA2, KRT14, KRT17, KRT7, LCP1, NEDD4L, NFKBIE, PEF1, POLR3E, PTGS1, RIPOR2, S100A3, S100A9, SDCBP2, SELENBP1, SEPTIN6, SERPINE2, SH3GLB1, SIPA1L3, SPRR1A, SPRR1B, THBS1, TNC, VTN
Column: elife-44597-fig3-data2.xlsx-Total_50_p_0_05-Gene_names
Caption: wildtype and PTPRK KO MCF10A cells. We investigated the tyrosine phosphoproteome of confluent cells **2**  Statistically upregulated proteins and phosphotyrosine sites in PTPRK KO cells following quantitative proteomics.Spreadsheet of proteins that were statistically-enriched (≥50% + p<0.05) for the total and tyrosine phosphoproteomic experiments (1 and 2 valid values). p values were determined using a one-sample, two-sided t test performed with truncation by a Benjamini Hochberg FDR (threshold value 0.05; n = 3)

Genes (13): AFDN, ARHGAP12, CCDC88A, CTNND1, DCBLD2, DENND2B, DLG3, KIAA1217, PAG1, PARD3, PKP2, PKP3, PLEKHA6
Column: elife-44597-fig3-data2.xlsx-pY_sites_50_p_0_05_2_valid-Gene_names

Genes (25): AFDN, AMOTL1, ARHGAP12, ARHGAP5, ATP1B3, CCDC88A, CHGB, CTNND1, DCBLD2, DENND2B, EPHB4, EPS8, ERBIN, HGS, KIAA1217, LDHB, PAG1, PARD3, PDLIM5, PKP3, PKP4, PLEKHA6, TJP1, TNS1, WASL
Column: elife-44597-fig3-data2.xlsx-pY_sites_50_p_0_05_1_valid-Gene_names

Paper: PMC6440744 (part 4 of 4)
